Paper: PMC3142675
Source: Rummagene, which extracts columns of genes from supplementary tables. Genes are given as human symbols even where the study used another organism, and not in the table's order.

Column: v1.xml-Table_I-Table_IA_LCH_CD207_vs_Control_Skin_CD207
Genes (22): IL2, SMYD3, IL17A, CCL5, PERP, AFF3, JAK3, NRP1, MMP1, CLECL1, CD36, CCR1, S100A7, S100A8, CEACAM6, SPP1, DUSP4, MMP9, VNN1, TNFRSF9, HOXB7, CDH1
